Paper: PMC4752661
Gene lists read by software from the paper's tables and supplementary files (Rummagene). Names were converted to human gene symbols, whatever the organism studied; row order is not kept.

Column: jmedgenet-2015-103302.nxml--Gene
Caption: version (v1.0) of a custom NGS panel that targets 560 known and candidate genes (2.**3**)  Likely pathogenic variants and other variants identified in patients without a known mutationEDAMMP20GALNSFAM20ALAMB3
Genes (5): EDA, FAM20A, GALNS, LAMB3, MMP20
